Paper: PMC10208940
Gene lists read by software from the paper's tables and supplementary files (Rummagene). Names were converted to human gene symbols, whatever the organism studied; row order is not kept.

Column: mmc1.xlsx-Sheet1-Supplementary_Table_S1_List_of_genes_analyzed_in_targeted_RNA_sequencing; mmc3.xlsx-Myeloid_vs_Normal-Gene; mmc3.xlsx-Solid_tumor_vs_Normal-Gene; mmc3.xlsx-T-cell_vs_Normal-Gene; mmc3.xlsx-Reactive_vs_Normal-Gene; and 4 more
Caption: Multimedia component 1
Genes (1447): ABCC3, ABI1, ABL1, ABL2, ABLIM1, ACACA, ACE, ACER1, ACKR3, ACP3, ACSBG1, ACSL3, ACSL6, ACVR1B, ACVR1C, ACVR2A, ADD3, ADGRA2, ADGRG7, ADM, AFDN, AFF1, AFF3, AFF4, AFP, AGR3, AHCYL1, AHI1, AHR, AIP, AK2, AK5, AKAP12, AKAP6, AKAP9, AKR1C3, AKT1, AKT2, AKT3, ALDH1A1, ALDH2, ALDOC, ALK, AMER1, AMH, ANGPT1, ANKRD28, ANLN, ANPEP, APC, APH1A, APLP2, APOD, AR, ARAF, ARFRP1, ARG1, ARHGAP20, ARHGAP26, ARHGEF12, ARHGEF7, ARID1A, ARID2, ARIH2, ARNT, ARRDC4, ASMTL, ASPH, ASPSCR1, ASTN2, ASXL1, ATF1, ATF3, ATG13, ATG5, ATIC, ATL1, ATM, ATP1B4, ATP8A2, ATR, ATRNL1, ATRX, AURKA, AURKB, AUTS2, AXIN1, AXL, B2M, B3GAT1, BACH1, BACH2, BAG4, BAIAP2L1, BAP1, BARD1, BAX, BAZ2A, BCAS3, BCAS4, BCL10, BCL11A, BCL11B, BCL2, BCL2A1, BCL2L1, BCL2L2, BCL3, BCL6, BCL7A, BCL9, BCOR, BCORL1, BCR, BDNF, BHLHE22, BICC1, BIN1, BIRC3, BIRC6, BKGD, BLM, BMP4, BMPR1A, BRAF, BRCA1, BRCA2, BRD1, BRD3, BRD4, BRIP1, BRSK1, BRWD3, BTBD18, BTG1, BTG2, BTK, BTLA, BUB1B, C2CD2L, CACNA1F, CACNA1G, CACNA2D3, CAD, CALR, CAMK2A, CAMK2B, CAMK2G, CAMTA1, CANT1, CAPRIN1, CAPZB, CARD11, CARM1, CARMIL2, CARS1, CASP3, CASP7, CASP8, CAV1, CBFA2T3, CBFB, CBL, CBLB, CBLC, CCAR2, CCDC28A, CCDC6, CCDC88C, CCK, CCL2, CCNA2, CCNB1IP1, CCNB3, CCND1, CCND2, CCND3, CCNE1, CCNG1, CCT6B, CD14, CD19, CD1A, CD2, CD200, CD22, CD24, CD247, CD274, CD28, CD33, CD34, CD36, CD38, CD3D, CD3E, CD3G, CD4, CD40, CD44, CD47, CD5, CD52, CD58, CD59, CD68, CD7, CD70, CD74, CD79A, CD79B, CD81, CD8A, CD8B, CD9, CDC14A, CDC14B, CDC25A, CDC25C, CDC42, CDC50A, CDC73, CDH1, CDH11, CDK1, CDK12, CDK2, CDK4, CDK5RAP2, CDK6, CDK7, CDK8, CDK9, CDKL5, CDKN1A, CDKN1B, CDKN1C, CDKN2A, CDKN2B, CDKN2C, CDKN2D, CDX1, CDX2, CEACAM8, CEBPA, CEBPB, CEBPD, CEBPE, CENPF, CENPU, CEP170B, CEP57, CEP85L, CFAP68, CHCHD7, CHD2, CHD6, CHEK1, CHEK2, CHIC2, CHL1, CHMP2B, CHN1, CHST11, CHUK, CIC, CIITA, CILK1, CIP2A, CIT, CKB, CKS1B, CLP1, CLTA, CLTC, CLTCL1, CMKLR1, CNBP, CNOT2, CNTN1, CNTRL, COG5, COL11A1, COL1A1, COL1A2, COL3A1, COL6A3, COL9A3, COMMD1, COX6C, CPNE1, CPS1, CPSF6, CRADD, CREB1, CREB3L1, CREB3L2, CREBBP, CRKL, CRLF2, CRTC1, CRTC3, CSF1, CSF1R, CSF3, CSF3R, CSNK1G2, CSNK2A1, CTCF, CTDSP2, CTLA4, CTNNA1, CTNNB1, CTNND2, CTRB1, CTRB2, CTSA, CUX1, CXCL8, CXCR4, CXXC4, CYFIP2, CYLD, CYP1B1, CYP2C19, DAB2IP, DACH1, DACH2, DAXX, DCLK2, DCN, DDB2, DDIT3, DDR2, DDX10, DDX20, DDX39B, DDX3X, DDX41, DDX5, DDX6, DEK, DGKB, DGKI, DGKZ, DICER1, DIRAS3, DIS3L2, DKK1, DKK2, DKK4, DLEC1, DLL1, DLL3, DLL4, DMRT1, DMRTA2, DNAJB1, DNM1, DNM2, DNM3, DNMT1, DNMT3A, DNTT, DOCK1, DOT1L, DPM1, DPP4, DPYD, DRC9, DST, DTX1, DTX4, DUSP2, DUSP22, DUSP26, DUSP9, E2F1, EBF1, ECT2L, EDIL3, EDNRB, EED, EEFSEC, EGF, EGFR, EGR1, EGR2, EGR3, EGR4, EIF4A2, EIF4E, ELF4, ELK4, ELL, ELN, ELOVL2, ELP2, EML1, EML4, EMSY, ENG, ENPP2, EP300, EP400, EPC1, EPCAM, EPHA10, EPHA2, EPHA3, EPHA5, EPHA7, EPHB1, EPHB6, EPO, EPOR, EPS15, ERBB2, ERBB3, ERBB4, ERC1, ERCC1, ERCC2, ERCC3, ERCC4, ERCC5, ERCC6, ERLIN2, ESR1, ETS1, ETS2, ETV1, ETV4, ETV5, ETV6, EWSR1, EXOSC6, EXT1, EXT2, EYA1, EYA2, EZH2, EZR, FAF1, FANCA, FANCB, FANCC, FANCD2, FANCE, FANCF, FANCG, FANCI, FANCL, FANCM, FAS, FASLG, FBN2, FBXO11, FBXO31, FBXW7, FCER2, FCGBP, FCGR1A, FCGR2B, FCGR3A, FCRL4, FEN1, FEV, FGF1, FGF10, FGF13, FGF14, FGF19, FGF2, FGF23, FGF3, FGF4, FGF6, FGF8, FGF9, FGFR1, FGFR1OP2, FGFR2, FGFR3, FGFR4, FH, FHIT, FHL2, FIP1L1, FLCN, FLI1, FLNA, FLNC, FLT1, FLT3, FLT3LG, FLT4, FLYWCH1, FNBP1, FOS, FOSB, FOSL1, FOXL2, FOXO1, FOXO3, FOXO4, FOXP1, FOXP3, FRK, FRMPD4, FRS2, FRYL, FSTL3, FUS, FUT1, FUT4, FZD10, FZD2, FZD3, FZD6, FZD7, FZD8, GAB1, GABRG2, GADD45B, GANAB, GAS1, GAS7, GATA1, GATA2, GATA3, GATA6, GBP2, GDF6, GFAP, GHR, GID4, GIT2, GLI1, GLI3, GMPS, GNA11, GNA12, GNA13, GNAI1, GNAQ, GNAS, GNG4, GOLGA5, GOPC, GOSR1, GOT1, GPC3, GPHN, GPR34, GRB10, GRB2, GRHPR, GRID1, GRIN2A, GRIN2B, GRM1, GRM3, GSK3B, GSN, GTF2I, GTSE1, GYPA, H1-2, H1-3, H1-4, H2AC11, H2AC16, H2AC17, H2AC6, H2AX, H2BC11, H2BC12, H2BC17, H2BC4, H2BC5, H3-3A, H3C2, H4C9, HAS2, HDAC1, HDAC2, HDAC3, HDAC4, HDAC5, HDAC6, HDAC7, HECW1, HEPH, HERPUD1, HES1, HES5, HEY1, HGF, HHEX, HIF1A, HIP1, HIPK1, HIPK2, HLA-DRA, HLA-DRB1, HLF, HMGA1, HMGA2, HMGB1, HNF1A, HNRNPA2B1, HOOK3, HOXA10, HOXA11, HOXA13, HOXA3, HOXA9, HOXC11, HOXC13, HOXD11, HOXD13, HOXD9, HRAS, HSP90AA1, HSP90AB1, HSPA1A, HSPA1B, HSPA2, HSPA4, HSPA5, HTRA1, HUWE1, IBSP, ICAM1, ID1, ID3, ID4, IDH1, IDH2, IFNG, IFRD1, IGF1, IGF1R, IGFBP2, IGFBP3, IKBKB, IKBKE, IKZF1, IKZF2, IKZF3, IL12RB2, IL13, IL13RA2, IL15, IL1B, IL1R1, IL1RAP, IL2, IL21R, IL2RA, IL3, IL3RA, IL6, IL7R, INHBA, INPP4A, INPP4B, INPP5A, INPP5D, IRAG2, IRF1, IRF2BP2, IRF4, IRF8, IRS1, IRS2, IRS4, ITGA2B, ITGA5, ITGA7, ITGA8, ITGAE, ITGAM, ITGAV, ITGAX, ITGB3, ITGB4, ITK, ITPKA, JAG2, JAK1, JAK2, JAK3, JARID2, JAZF1, JUN, KALRN, KAT6A, KAT6B, KCNB1, KDM1A, KDM2B, KDM4C, KDM5A, KDM5C, KDM6A, KDR, KDSR, KEAP1, KIAA0232, KIAA1549, KIF5B, KIT, KLF4, KLHL6, KLK3, KLK7, KLRC1, KMT2A, KMT2B, KMT2C, KMT2D, KNL1, KPNB1, KRAS, KRT1, KRT10, KRT16, KRT17, KRT19, KRT2, KRT5, KRT6A, KRT6B, KRT8, KSR1, KTN1, LAMA1, LAMA5, LAMP1, LAMP2, LASP1, LCP1, LEFTY2, LFNG, LGALS3, LGR5, LHFPL3, LHFPL6, LHX2, LHX4, LIFR, LILRA4, LINGO2, LMBRD1, LMO1, LMO2, LMO7, LNP1, LOX, LPAR1, LPP, LPXN, LRIG3, LRP1B, LRP5, LRPPRC, LRRC37B, LRRC59, LRRC7, LRRK2, LTBP1, LYL1, LYN, MACROD1, MAD2L1, MADD, MAF, MAFB, MAGED1, MAGEE1, MALT1, MAML1, MAML2, MAP2, MAP2K1, MAP2K2, MAP2K3, MAP2K4, MAP2K5, MAP2K6, MAP2K7, MAP3K1, MAP3K14, MAP3K6, MAP3K7, MAPK1, MAPK3, MAPK8, MAPK8IP2, MAPK9, MAPRE1, MATK, MAX, MB21D2, MBNL1, MBTD1, MCAM, MCL1, MDC1, MDH1, MDM2, MDM4, MEAF6, MECOM, MED12, MEF2B, MEF2C, MEF2D, MELK, MEN1, MET, METTL18, MFNG, MGMT, MIB1, MIPOL1, MITF, MKI67, MLANA, MLF1, MLH1, MLLT1, MLLT10, MLLT11, MLLT3, MLLT6, MME, MMP7, MMP9, MN1, MNAT1, MNX1, MPL, MPO, MRE11, MRTFA, MRTFB, MS4A1, MSH2, MSH3, MSH6, MSI2, MSN, MTCP1, MTOR, MTUS2, MUC1, MUC16, MUTYH, MYB, MYBL1, MYC, MYCL, MYCN, MYD88, MYH11, MYH9, MYO18A, MYO1F, NAB2, NACA, NAPA, NAPSA, NAV3, NBN, NBR1, NCAM1, NCKIPSD, NCOA1, NCOA2, NCOA3, NCOA4, NCOR2, NCSTN, NDC80, NDE1, NDRG1, NDUFAF1, NEDD4, NEURL1, NF1, NF2, NFATC1, NFATC2, NFE2L2, NFIB, NFKB1, NFKB2, NFKBIA, NGF, NGFR, NIN, NIPBL, NKX2-1, NKX2-5, NKX3-1, NOD1, NODAL, NONO, NOS3, NOTCH1, NOTCH2, NOTCH3, NOTCH4, NPM1, NPM2, NR3C1, NR4A3, NR5A1, NR6A1, NRAS, NRG1, NSD1, NSD2, NSD3, NT5C2, NTF3, NTF4, NTRK1, NTRK2, NTRK3, NUMA1, NUP107, NUP214, NUP93, NUP98, NUTM1, NUTM2A, NUTM2B, OFD1, OGA, OLIG1, OLIG2, OLR1, OMD, P2RY8, PAFAH1B2, PAG1, PAK1, PAK3, PAK5, PAK6, PALB2, PAPPA, PASK, PATZ1, PAX3, PAX5, PAX7, PAX8, PBRM1, PBX1, PC, PCBP1, PCLO, PCM1, PCNA, PCSK7, PDCD1, PDCD11, PDCD1LG2, PDE4DIP, PDGFA, PDGFB, PDGFD, PDGFRA, PDGFRB, PDK1, PEG3, PER1, PFDN5, PHB1, PHF1, PHF23, PHF6, PHOX2B, PI4KA, PICALM, PIK3CA, PIK3CB, PIK3CD, PIK3CG, PIK3R1, PIK3R2, PIM1, PIMREG, PKM, PLA2G2A, PLA2G5, PLAG1, PLAT, PLAU, PLCB1, PLCB4, PLCG1, PLCG2, PLEKHM2, PLPP3, PML, PMS1, PMS2, POFUT1, POLD1, POLD4, POLR2H, POM121, POMGNT1, POSTN, POT1, POU2AF1, POU5F1, PPARG, PPARGC1A, PPFIA2, PPFIBP1, PPM1D, PPP1CB, PPP1R13B, PPP1R13L, PPP2CB, PPP2R1A, PPP2R1B, PPP2R2B, PPP3CA, PPP3CB, PPP3CC, PPP3R1, PPP3R2, PPP4C, PRCC, PRDM1, PRDM16, PRDM7, PRF1, PRG2, PRICKLE1, PRKACA, PRKACG, PRKAR1A, PRKCA, PRKCB, PRKCD, PRKCG, PRKDC, PRKG2, PRMT1, PRMT8, PROM1, PRRX1, PRRX2, PRSS8, PSD3, PSEN1, PSIP1, PSMD2, PTBP1, PTCH1, PTCRA, PTEN, PTGS2, PTK2, PTK2B, PTK7, PTPA, PTPN11, PTPN2, PTPN6, PTPRA, PTPRC, PTPRK, PTPRO, PTPRR, PTTG1, RABEP1, RAC1, RAC2, RAC3, RAD21, RAD50, RAD51, RAD51B, RAD51C, RAD51D, RAD52, RAF1, RALGDS, RANBP17, RANBP2, RAP1GDS1, RARA, RASAL1, RASGEF1A, RASGRF1, RASGRF2, RASGRP1, RB1, RBM15, RBM6, RCHY1, RCOR1, RCSD1, RECQL4, REEP3, REG3A, RERG, RET, RGS7, RHBDF2, RHOA, RHOD, RHOH, RICTOR, RMI2, RNF213, RNF43, ROBO1, ROBO2, ROS1, RPA3, RPL22, RPN1, RPN2, RPS21, RPS6KA1, RPS6KA2, RPS6KA3, RPTOR, RREB1, RRM1, RRM2B, RTEL1, RTL8B, RTN3, RUNX1, RUNX1T1, RUNX2, RYR3, S1PR2, SARNP, SATB2, SBDS, SCGB2A2, SCN8A, SDC1, SDC4, SDHA, SDHAF2, SDHB, SDHC, SDHD, SEC31A, SEPTIN2, SEPTIN5, SEPTIN6, SEPTIN9, SERP2, SERPINE1, SERPINF1, SET, SETBP1, SETD2, SETD7, SF3B1, SFPQ, SFRP2, SFRP4, SGK1, SGPP2, SH2D5, SH3BP1, SH3D19, SH3GL1, SH3GL2, SHC1, SHC2, SHTN1, SIK3, SIN3A, SIRT1, SKP2, SLC1A2, SLC34A2, SLC45A3, SLC66A3, SLC7A5, SLCO1B3, SLX4, SMAD2, SMAD3, SMAD4, SMAD6, SMAP1, SMARCA1, SMARCA4, SMARCA5, SMARCB1, SMC1A, SMC3, SMO, SNAPC3, SNCG, SNW1, SNX29, SNX9, SOCS1, SOCS2, SOCS3, SOD2, SORBS2, SORT1, SOS1, SOX10, SOX11, SOX2, SP1, SP3, SPECC1, SPEN, SPN, SPOP, SPP1, SPRY2, SPRY4, SPTAN1, SPTBN1, SQSTM1, SRC, SRF, SRGAP3, SRRM3, SRSF2, SRSF3, SS18, SS18L1, SSBP2, SSX1, SSX2, SSX2B, SSX4, SSX4B, ST6GAL1, STAG2, STAT1, STAT3, STAT4, STAT5A, STAT5B, STAT6, STIL, STK11, STRN, STX5, STYK1, SUFU, SUGP2, SULF1, SUV39H2, SUZ12, SYK, SYP, TACC1, TACC2, TACC3, TAF1, TAF15, TAFA2, TAFA5, TAL1, TAL2, TAOK1, TBL1XR1, TBX15, TCEA1, TCF12, TCF3, TCF7L2, TCL1A, TCTA, TEAD1, TEAD2, TEAD3, TEAD4, TEC, TENM1, TENT5C, TERF1, TERF2, TERT, TET1, TET2, TFDP1, TFE3, TFEB, TFG, TFPT, TFRC, TG, TGFB2, TGFB3, TGFBI, TGFBR2, TGFBR3, THADA, THBS1, THRAP3, TIAM1, TIRAP, TLL2, TLR4, TLX1, TLX3, TMEM127, TMEM230, TMPRSS2, TMT1B, TNC, TNF, TNFAIP3, TNFRSF10B, TNFRSF10D, TNFRSF11A, TNFRSF14, TNFRSF6B, TNFRSF8, TOP1, TOP2A, TOP2B, TP53, TP53BP1, TP63, TP73, TPD52L2, TPM3, TPM4, TPO, TPR, TRAF2, TRAF3, TRAF5, TRHDE, TRIM24, TRIM27, TRIM33, TRIP11, TRPS1, TSC1, TSC2, TSHR, TTF1, TTK, TTL, TUSC3, TYK2, TYMS, U2AF1, U2AF2, UBE2B, UBE2C, UFC1, UFM1, UPK3A, USP16, USP42, USP5, USP6, USP7, UTP4, VCAM1, VEGFA, VEGFC, VEGFD, VGLL3, VHL, VTI1A, WASF2, WDCP, WDFY3, WDR1, WDR18, WDR70, WDR90, WEE1, WIF1, WNT10A, WNT10B, WNT11, WNT16, WNT2B, WNT3, WNT4, WNT5B, WNT6, WNT7B, WNT8B, WRN, WSB1, WT1, WWOX, WWTR1, XBP1, XIAP, XKR3, XPA, XPC, XPO1, XRCC6, YAP1, YPEL5, YTHDF2, YWHAE, YY1AP1, ZAP70, ZBTB16, ZC3H7A, ZC3H7B, ZFP64, ZFPM2, ZFTA, ZFYVE19, ZIC2, ZMIZ1, ZMYM2, ZMYM3, ZMYND11, ZNF207, ZNF217, ZNF24, ZNF331, ZNF384, ZNF444, ZNF521, ZNF585B, ZNF687, ZNF703, ZRSR2
